Paper: PMC10963302
Source: Rummagene, which extracts columns of genes from supplementary tables. Genes are given as human symbols even where the study used another organism, and not in the table's order.

Column: ACN3-11-577-s002.pdf-9-Unnamed_0
Genes (30): ARPC2, ATP5MC1, BCL2L13, CCM2, COA8, COPZ2, CUTC, DTNA, ELOB, FBP2, ITGB1BP1, LDB3, MARCHF2, MYH2, NDRG2, OPTN, PARVB, PDE4DIP, PFKFB3, PTP4A3, RALY, RPL30, SIRT2, TMOD4, TNNT3, TPD52L1, TTN, UQCC1, VEGFB, YBX3

Column: ACN3-11-577-s002.pdf-10-MYH2
Genes (33): ANAPC11, ANKLE2, ANKRD23, CFL2, CSRP3, DERL1, GRHPR, GTF2A2, HARS1, HDLBP, IDS, MAP4, MB, MYBPC1, MYH2, MYO18A, NAP1L1, OPTN, PCMTD2, PCNP, PLGRKT, PMVK, PTGDR, RABGGTB, RBM38, SCNM1, SGCA, SORBS1, TMOD4, TUBA4A, UBE2Q2, UBE2V2, UCKL1

Column: ACN3-11-577-s002.pdf-11-FCGRT
Genes (34): ABTB1, ALAS1, ALKBH5, ATP5F1C, BAG6, CCNY, CD81, CHTOP, CMC2, COQ6, DAD1, DECR1, EIF3E, GUK1, ITGAE, KIAA1191, LTBP4, MAP4, MRPL55, MYH2, NDUFA7, NDUFAF5, NDUFS8, NEB, PHLDA3, PITRM1, PYGM, RAPSN, RNF10, RYR1, SIRT6, THBS4, UBE2D3, WARS1

Column: ACN3-11-577-s002.pdf-12-PDLIM7
Genes (36): ACTG1, ACTN3, BRF1, CARD19, CCDC124, DHX40, EPC1, ESAM, GPI, IGFN1, LYRM1, MAPKAP1, MRPL52, MRPS18A, MSI2, MYH2, NEB, PAM, PCBP4, PKD1, PLS3, RPS12, RPS9, S100A1, SLC2A8, SMTN, SRRM1, SYNPO2L, TACC2, TCEAL4, TCP1, TRA2B, TRDN, UBL5, USP25, ZCCHC9

Column: ACN3-11-577-s002.pdf-13-METTL5
Genes (33): ADAMTSL4, ATP5MF, BANF1, CC2D1B, CCDC91, CD36, CKB, CNBP, COQ2, DHRS3, DNASE1L1, DPH1, FBXO3, FEZ2, IFRD2, KCNMA1, MAGED2, MED25, MYH2, NEB, NFIX, NRAP, PDCD5, PLN, PPFIBP2, PRKAB2, PTGDR, RPS5, ST3GAL3, STAC3, SYNPO, UBAC1, UROS

Column: ACN3-11-577-s002.pdf-14-QKI
Genes (34): ANXA5, AZIN1, CDK5RAP2, CHRND, EIF3K, EPN1, GRIP2, GUSB, LSM1, MAMSTR, MBNL1, MRPS28, MYH2, N4BP2L2, NEB, PFKM, PGPEP1L, POLR2G, PPP1CC, PQBP1, PTGR2, PXMP2, RACK1, RPS8, SLC9D1, SMYD1, TIMM9, TMEM175, TNIP2, TPT1, UBE3A, XIRP1, ZFAND1, ZFAND6

Column: ACN3-11-577-s002.pdf-15-ST6GALNAC4
Genes (37): ADH1B, ATP5PB, C1D, CACNG6, CALD1, CCND3, CDK11A, CTDNEP1, DGLUCY, FOXN3, GOLGA4, GPD1L, GSN, GSTK1, HEXIM2, HSPB7, HUWE1, INTS8, LRRC20, METTL26, NDUFA12, NDUFC1, NDUFS7, NFE2L1, NIPSNAP2, PANK4, PCNT, PDLIM5, RPAIN, SCMH1, SCN1B, SLC20A2, TMA7, TNNI2, UBA1, UBAC1, VEZT

Column: ACN3-11-577-s002.pdf-16-PMP22
Genes (35): ADH1B, ANKRD23, BABAM1, COA1, EIF4E2, FHL1, GCLC, GET1, GOLPH3L, HNRNPDL, ISCU, LSM14A, MAP2K5, MRPS12, MYH2, NAA20, NACA, NAXE, NDUFAB1, NEXN, NPM3, NRDC, PERM1, PEX19, PPP1R1A, PPP3CC, PSIP1, PTPA, RBX1, SLC29A2, SNRPN, SRL, STOML2, TRDN, UNC50

Column: ACN3-11-577-s001.pdf-10-Unnamed_0
Genes (5): NUP153, NUP205, NUP50, NUP62, NUP98
